Paper: PMC3848591
Source: Rummagene, which extracts columns of genes from supplementary tables. Genes are given as human symbols even where the study used another organism, and not in the table's order.

Column: 1868-7083-5-16.nxml--Unnamed_2
Caption: To prioritise the **1**  RT-PCR analysis for selected genes in chromosomal regions of deletion or amplification/duplication in primary RCC tumours and associated normal tissueUQCRH0/0/15 (0.0%)FLRT2KLF140/2/13 (13.3%)TMEM744/3/8 (46.7%)
Genes (7): CA3, HOXA11, NEFM, RGS7, PTGDR, H3C8, TNFRSF1B

Column: 1868-7083-5-16.nxml--Unnamed_3
Genes (6): ANGPT1, C14orf39, KIF17, TRIM58, AEBP1, H4C8
